Source: Rummagene, which extracts columns of genes from supplementary tables. Genes are given as human symbols even where the study used another organism, and not in the table's order.

Genes (10): ALCAM, CD14, CD34, CD44, MCAM, NCAM1, NT5E, PECAM1, PTPRC, THY1
Column: fsoa-03-243.nxml-Table_1-Antibody
Caption: 5 min. Cell suspensions of 1.0 × 106 cells/ml were incubated with individual antibodies (**Table 1**)  Antibodies for flow cytometric analysisCD31CD44CD56CD146CD166CD105PDGFRαCD14CD34CD45CD73CD90STRO-1FSP-1

Paper: PMC5674271
